Paper: PMC6328269
Gene lists read by software from the paper's tables and supplementary files (Rummagene). Names were converted to human gene symbols, whatever the organism studied; row order is not kept.

Column: pone.0210592.s001.xlsx-UCP_norm_expression-Gene
Caption: Data_set_elicitor.Data set of all experiments.(XLSX)  Click here for additional data file
Genes (5): UCP2 SLC25A14 UCP3 UCP1 SLC25A27
